Paper: PMC4992943
Gene lists read by software from the paper's tables and supplementary files (Rummagene). Names were converted to human gene symbols, whatever the organism studied; row order is not kept.

Column: v1.xml-Table_2-Unnamed_2
Genes (6): DNMT3A, TP53, NCOA2, JAK3, PTCH1, SETD2

Column: v1.xml-Table_3-Gene
Genes (7): GLI3, FGFR3, NF1, BCL6, TNFAIP3, MYB, ARID1A
